Paper: PMC8684525
Gene lists read by software from the paper's tables and supplementary files (Rummagene). Names were converted to human gene symbols, whatever the organism studied; row order is not kept.

Column: ECAM2021-3173823.nxml--Factor
Genes (10): IL10, IL4, IL1B, IL13, IL17F, TSLP, IL6, IL17A, IL5, IL2
